Source: Rummagene, which extracts columns of genes from supplementary tables. Genes are given as human symbols even where the study used another organism, and not in the table's order.

Genes (11): COL1A1 COL1A2 COL3A1 COL5A2 COL8A1 ELN FMOD LAMB2 LAMB3 TNC VIM
Column: pone.0100369.pdf-0-Gene

Genes (262): ABCA1 ABCA6 ABLIM1 ACAT2 ACSS1 ACVR2A ADAMTS2 ADAMTS5 ADAP1 ADARB1 ADGRG1 ADM2 ADRA2A AFAP1 AGTR1 AKAP12 AKR1C4 ALPK2 AMD1 ANGPT1 ANGPTL4 ANXA3 APCDD1 APCDD1L ARRDC4 ARSG ASNS ASPM ATP1B1 BAALC BAMBI BCAS1 BCAT1 BCHE BCOR BDKRB1 BHLHE40 C3 CACNA1C CALD1 CAND2 CAP2 CCDC80 CCNA2 CD109 CD1C CD34 CD9 CDC20 CDH18 CDH6 CDK6 CEBPD CEP55 CLIC3 COBLL1 COL12A1 COL13A1 COL8A1 CPA4 CPE CPZ CSRNP1 CXCL1 CXCL6 CXCL8 CYB561A3 CYYR1 DDX21 DEPTOR DHRS3 DIO2 DKK1 DRAM1 DUSP5 DUSP6 EBF1 ECM2 EFNB2 EGFL6 EGR2 ELAPOR2 EPAS1 ERRFI1 F2R FABP3 FABP5 FAM180A FBN1 FGF9 FLNB FMOD FOXQ1 FRAS1 FST FZD4 GABBR2 GBP3 GDF5 GLDN GPC4 GPC6 GPR68 HBEGF HCFC1R1 HEYL HMOX1 HSD17B14 HSPA12B ID1 IDI1 IL13RA2 IL7R INSIG1 IRS2 ITGA1 ITGBL1 JAG1 KCNIP3 KLF10 LARP6 LFNG LMCD1 LRRC17 LRRC32 LRRN3 LYPD6 MAFB MAMDC2 MAPT MFAP5 MGARP MID1 MKX MLPH MMP1 MRGPRF MSMO1 MT2A MTSS1 MYC MYLIP NAMPT NBPF20 NCKAP5 NDP NES NGF NLGN1 NMB NOTCH3 NOVA1 NPTX1 NTM NTN1 NTN4 NTNG1 NUSAP1 OLFML3 OSBP2 OSR1 OXTR PAPSS2 PCDH7 PDE1A PDE5A PDGFRL PHGDH PHLDA1 PLD6 PNMA3 PODN PRC1 PRSS23 PSAT1 PSG3 PSG4 PSG5 PSG6 PSG7 PTGS1 PTGS2 PTX3 PXDN QPCT RABGAP1 RARRES2 RASL11B RDH10 REEP2 RENBP RETREG1 RGS4 RHOBTB3 RIDA RIPOR2 RNF150 RNF157 RRAGD RRS1 SCG2 SDCBP SEMA3C SEMA5A SEMA6A SERTAD1 SERTAD2 SGK1 SH2D4A SHMT2 SHROOM3 SIK1 SIT1 SLC20A1 SLC22A17 SLC6A9 SLC7A7 SLC7A8 SMAD7 SMOC2 SMPDL3A SOCS2 SOD2 SPON1 SPRY2 SPRY4 SQLE STC1 STMN3 SULF1 SVEP1 SYNM SYT7 TAGLN TENM4 TENT5C TGM2 THRA TIPARP TIPE3 TM7SF2 TMEM132B TMEM154 TMEM158 TMTC1 TNFAIP6 TNFRSF11B TNFSF13B TNFSF4 TOP2A TPX2 TRIL TRPC6 TSHZ3 UBE2C UGCG VIT WARS1 WEE1 WNT2 YPEL3 ZBTB21
Column: pone.0100369.s002.xls-data4-sig_overlap_FC2-GeneSymbol; pone.0100369.s002.xls-data4-sig_overlap_FC2-ILMN_GENE
Caption: the typical embryonic pluripotencial cells markers (i.e., OCT4, SOX2, LIN28, REX1 and NANOG) (see **File S2**)  Microarray supplementary information.(XLS)  Click here for additional data file

Genes (266): ABCA1 ABCA6 ABLIM1 ACAT2 ACSS1 ACVR2A ADAMTS2 ADAMTS5 ADAP1 ADARB1 ADGRG1 ADM2 ADRA2A AFAP1 AGTR1 AKAP12 AKR1C4 ALPK2 AMD1 ANGPT1 ANGPTL4 ANXA3 APCDD1 APCDD1L ARRDC4 ARSG ASNS ASPM ATP1B1 BAALC BAMBI BCAS1 BCAT1 BCHE BCOR BDKRB1 BHLHE40 C3 CACNA1C CALD1 CAND2 CAP2 CCDC80 CCNA2 CD109 CD1C CD34 CD9 CDC20 CDH18 CDH6 CDK6 CEBPD CEP55 CLIC3 COBLL1 COL12A1 COL13A1 COL8A1 CPA4 CPE CPZ CSRNP1 CXCL1 CXCL6 CXCL8 CYB561A3 CYYR1 DDX21 DEPP1 DEPTOR DHRS3 DIO2 DKK1 DRAM1 DUSP5 DUSP6 EBF1 ECM2 EFNB2 EGFL6 EGR2 ELAPOR2 EPAS1 ERRFI1 F2R FABP3 FABP5 FAM180A FBN1 FGF9 FLNB FMOD FOXQ1 FRAS1 FST FZD4 GABBR2 GBP3 GDF5 GLDN GPC4 GPC6 GPR68 HBEGF HCFC1R1 HEYL HMOX1 HSD17B14 HSPA12B ID1 IDI1 IL13RA2 IL7R INSIG1 IRS2 ITGA1 ITGBL1 JAG1 KCNIP3 KLF10 LARP6 LFNG LMCD1 LRRC17 LRRC32 LRRN3 LYPD6 MAFB MAMDC2 MAPT MFAP5 MGARP MID1 MKX MLPH MMP1 MRGPRF MSMO1 MT2A MTSS1 MYC MYLIP NAMPT NBPF20 NCKAP5 NDP NES NGF NLGN1 NMB NOTCH3 NOVA1 NPTX1 NTM NTN1 NTN4 NTNG1 NUSAP1 OLFML3 OSBP2 OSR1 OXTR PAPSS2 PCDH7 PDE1A PDE5A PDGFRL PHGDH PHLDA1 PLD6 PNMA3 PODN PRC1 PRSS23 PRXL2A PSAT1 PSG3 PSG4 PSG5 PSG6 PSG7 PTGS1 PTGS2 PTX3 PXDN QPCT RABGAP1 RARRES2 RASL11B RDH10 REEP2 RENBP RETREG1 RGS4 RHOBTB3 RIDA RIPOR2 RNF150 RNF157 RRAGD RRS1 RSRP1 SCG2 SDCBP SEMA3C SEMA5A SEMA6A SERTAD1 SERTAD2 SGK1 SH2D4A SHMT2 SHROOM3 SIK1 SIT1 SLC20A1 SLC22A17 SLC6A9 SLC7A7 SLC7A8 SMAD7 SMOC2 SMPDL3A SOCS2 SOD2 SPON1 SPRY2 SPRY4 SQLE STC1 STMN3 SULF1 SVEP1 SYNM SYT7 TAGLN TCIM TENM4 TENT5C TGM2 THRA TIPARP TIPE3 TM7SF2 TMEM132B TMEM154 TMEM158 TMTC1 TNFAIP6 TNFRSF11B TNFSF13B TNFSF4 TOP2A TPX2 TRIL TRPC6 TSHZ3 UBE2C UGCG VIT WARS1 WEE1 WNT2 YPEL3 ZBTB21
Column: pone.0100369.s002.xls-data4-sig_overlap_FC2-SYMBOL
Caption: the typical embryonic pluripotencial cells markers (i.e., OCT4, SOX2, LIN28, REX1 and NANOG) (see **File S2**)  Microarray supplementary information.(XLS)  Click here for additional data file

Genes (43): ACTC1 ACTG1 ACVR2A ADAMTS2 ASF1B BCAT1 BMP2 BMP4 BMP6 CD34 CD9 CDH15 CDH6 CHD1 COL1A1 COL1A2 COL3A1 COL5A2 COL8A1 CPA4 ELN FBLN5 FMOD HMGA1 KLF10 LAMB2 LAMB3 MAFB MYC NES NGF OSR1 ROBO3 RRS1 SEMA3A SEMA3B SEMA5A SPARC TBX3 THRA TNC TPM1 WEE1
Column: pone.0100369.s001.doc-2-Unnamed_0
Caption: Specific intron-spanning primers were used in the PCR and qPCR (see Table S1 in **File S1**)  Table S1, S2 and S3; Figure S1.(DOC)  Click here for additional data file

Paper: PMC4070975
